Paper: PMC6825210 (part 1 of 2)
Gene lists read by software from the paper's tables and supplementary files (Rummagene). Names were converted to human gene symbols, whatever the organism studied; row order is not kept.

Column: 41598_2019_52388_MOESM3_ESM.xlsx-Spleen-only-S4
Caption: time point for both tissues. We identified a total of 447 immune-related, non-redundant genes, **3**  Supplementary File 3
Genes (26): ADAR CCL19 CCL2 CCND1 CXCL1 EIF2AK2 GBP5 GBP6 IFIT2 IL1RN IL2 IL2RA IL33 IRF1 IRF7 MX1 MX2 OAS2 PML RIGI SOCS1 STAT2 STAT3 TNF TNFRSF12A USP18

Column: 41598_2019_52388_MOESM3_ESM.xlsx-Spleen-only-S6
Caption: time point for both tissues. We identified a total of 447 immune-related, non-redundant genes, **3**  Supplementary File 3
Genes (48): ALDOA ANPEP ANXA2 APAF1 BATF BST2 CCL2 CCL4 CSTB CTSD CTSZ FPR2 GATA3 GBP1 GBP5 HK3 IFI30 IFIT2 IFNG IL10 IL12RB1 IL18RAP IL1R2 IL1RN IL27 IL4 IRF7 ITGAL JAK3 KCNAB2 LGALS3 MMP3 MNDA MVP MYD88 NPC2 PGAM1 PLAU PTPN1 PYCARD RAB27A SAMHD1 SOCS1 SOCS3 TCIRG1 TIMP1 VAT1 VIM

Column: 41598_2019_52388_MOESM3_ESM.xlsx-Spleen-only-S8
Caption: time point for both tissues. We identified a total of 447 immune-related, non-redundant genes, **3**  Supplementary File 3
Genes (180): ACO2 ADRM1 AP1S1 ASL ATP5PO BCS1L BOP1 CDC16 CDC34 CDK2 CDK4 CHCHD4 CHMP6 COPS4 COPS6 COX19 COX5A CYC1 CYCS DCP2 DERL3 DNAJB11 E2F3 ECSIT EEF1E1 EEF2 EIF4A3 ELAC2 ENOPH1 EPRS1 ERCC8 ETFDH EXOSC2 FARSB FBXO2 FBXO31 FBXO44 FBXO6 FZD7 GFPT1 GINS2 GPS1 GTF2F2 GTF2H3 GTF2H4 H2AC8 HMGA1 HSP90AB1 HSP90B1 HSPA5 HYOU1 IDH3A IMP4 INO80C KARS1 LARS1 LIG3 LSM2 MARS2 MCM4 MNAT1 MPHOSPH6 MTX1 MYC NDUFA10 NDUFA8 NDUFA9 NDUFAB1 NDUFAF1 NDUFS2 NDUFS3 NDUFS7 NDUFS8 NMRAL1 NOB1 NOC4L NUP37 NUP42 NUP43 NUP54 NUP88 OPA1 P4HB PCBP1 PDHB PDIA3 PELP1 PLRG1 PNO1 POLD2 POLR2D POLR2F POLR2H POLR2J PPA1 PPIL1 PSMA7 PSMB3 PSMB4 PSMB5 PSMB6 PSMC4 PSMC5 PSMD12 PSMD13 PSMD2 PSMD3 PTBP1 RAD23B RARS1 RARS2 RCL1 RFC2 RFC3 RNF4 RNPS1 RPL13A RPL28 RPL29 RPL30 RPL38 RPL7A RPP30 RPS19 RPS4Y2 RRP9 RUVBL1 SAR1B SCO1 SDHB SEC22B SEC24D SEC61A1 SEC61A2 SEC61B SEC63 SEH1L SEL1L SF3B4 SF3B5 SKP2 SLC25A12 SLC25A15 SNRPA SNRPB SNRPD1 SNRPD2 SNRPG SRM SRPRA SSR1 TAPBP TATDN2 TBL3 TFB1M TFPT THOC3 TIMM10 TIMM50 TIMM8B TOMM6 TRAIP TRAP1 TXNL4A U2AF1 UBA1 UBA5 UBE2E1 UBE2G2 UBE2J2 UBE2K UCHL1 VDAC1 WARS1 WDR43 WDR46 XBP1 XRCC6 YARS1 YIF1A

Column: 41598_2019_52388_MOESM3_ESM.xlsx-Spleen-only-S10
Caption: time point for both tissues. We identified a total of 447 immune-related, non-redundant genes, **3**  Supplementary File 3
Genes (1011): AAAS AARS1 ABCA3 ABCB10 ABCB4 ABCB6 ABCB7 ABCC4 ABCG4 ACADVL ACD ACO2 ACTL6A ADA ADAM10 ADAMTSL5 ADD1 ADHFE1 ADK ADRM1 AFMID AGMAT AHCTF1 AHCY AHI1 AK7 ALAD ALAS2 ALDH18A1 ALDH7A1 ALG10B ALG14 ALG3 ALG5 ALG6 ALG8 ALG9 ALKBH8 ALMS1 ANAPC5 ANAPC7 ANK1 ANKRD28 AP1B1 AP1S1 AP2A1 AP2A2 AP2B1 AP2M1 AP2S1 APEH APEX1 APIP ARF5 ARFGAP2 ARHGAP19 ARHGAP21 ARHGAP6 ARHGDIG ARL3 ARL6 ARPC3 ARRB1 ARSG ART4 ASB6 ASCC1 ASL ASNS ASZ1 ATF4 ATIC ATP5F1A ATP5F1B ATP5F1C ATP5F1D ATP5MC2 ATP5MC3 ATP5PB ATP5PD ATP5PO ATP6V0D1 AUH AURKA AURKAIP1 AURKB AZIN1 B9D2 BAD BAG2 BAG4 BANF1 BARD1 BAX BAZ1B BBC3 BCAP31 BCAS2 BCKDK BCL2L1 BCL2L11 BIRC5 BLVRA BLVRB BNIP3L BOP1 BRCA1 BRCA2 BRCC3 BRF2 BRIP1 BUD31 CALM2 CALM3 CAPN1 CAPN2 CAPNS1 CARM1 CARS1 CASP3 CBX3 CBY1 CCNA2 CCNB1 CCNC CCND3 CCNE1 CCNE2 CCNF CCT2 CCT4 CCT5 CCT8 CD320 CDA CDC16 CDC20 CDC25B CDC25C CDC27 CDC34 CDC42EP3 CDC5L CDC6 CDCA5 CDCA8 CDK2 CDK4 CDK6 CDKN1A CDKN2D CDT1 CENPA CENPF CENPI CENPL CENPM CENPN CENPP CENPQ CENPT CEP57 CEP72 CEP78 CHCHD1 CHCHD7 CHEK1 CHEK2 CHMP2A CIT CITED4 CKS1B CLP1 CLSPN CLTB CLTC CNIH3 CNOT6 COG4 COPB2 COPE COPS3 COPS4 COPS6 COPZ1 COQ10B COX11 COX19 COX4I1 COX5A COX6A1 COX6B1 COXFA4 CPOX CS CSNK1D CUL1 CUL4A CYC1 DAAM1 DAD1 DAP3 DAPK2 DBF4 DCK DCLRE1B DCPS DCTN2 DCTN3 DDB1 DDIT3 DDOST DDX1 DDX20 DDX47 DEK DERL3 DHFR DHX15 DIO2 DIS3 DLST DMAP1 DNAJB1 DNAJB11 DNAJB6 DNAJB9 DNAJC8 DNMT1 DPAGT1 DPH1 DPM3 DPY30 DSN1 DTYMK DUOX1 DUT DYNC2I1 DYNC2I2 DYNLL2 E2F1 E2F3 E2F4 EAF2 ECSIT ECT2 EDA2R EDEM2 EEF1B2 EEF1E1 EEF1G EEF2 EFTUD2 EIF2AK3 EIF2B1 EIF2B2 EIF2B3 EIF2B4 EIF2B5 EIF2S2 EIF3B EIF3D EIF3F EIF3G EIF3I EIF3K EIF4A1 EIF4A3 EIF4E EIF4E2 EIF4EBP1 EIF4H EIF5A ELAVL1 EMD EMG1 EPRS1 EPS15 ETFA ETFB ETFDH ETHE1 EXOC1 EXOSC2 EXOSC5 EXOSC7 EXOSC8 EYA3 EZH2 FANCD2 FANCE FANCI FANCM FARS2 FARSB FBXO10 FBXO2 FBXO31 FBXO44 FBXO7 FBXW4 FCF1 FECH FEN1 FKBP4 FKBP8 FN3K FOLR1 FOXM1 FRAT1 FRAT2 FTSJ1 FUS FUT8 FXN FZR1 GAB1 GADD45A GALNT10 GAN GART GCLC GCLM GDA GDI2 GEMIN7 GET3 GFPT1 GFUS GINS1 GINS2 GINS3 GINS4 GLS2 GMPPA GMPPB GMPR GMPS GNAT2 GNB3 GNG13 GPS2 GPX1 GRHPR GRSF1 GSPT1 GSTZ1 GTF2E2 GTF2F1 GTF2F2 GTF2H3 GTF2H4 GTF3A GTF3C5 GTSE1 GUK1 H1-0 H1-1 H1-2 H1-5 H2AC11 H2AC21 H2AC4 H2AC6 H2AC8 H2AX H2AZ1 H2AZ2 H2BC11 H2BC12 H2BC14 H2BC15 H2BC21 H2BC26 H2BC3 H2BC9 H3-3B H3C1 H3C10 H3C3 H3C4 H3C6 H3C7 H3C8 H4C1 H4C11 H4C16 H4C2 H4C3 H4C4 H4C6 H4C8 H4C9 HACE1 HAGH HARS1 HAT1 HBS1L HDAC8 HDGF HECTD1 HERC1 HERPUD1 HIPK1 HK1 HMBS HNRNPC HNRNPD HNRNPH2 HPRT1 HSD17B10 HSP90B1 HSPA1B HSPA4L HSPA9 HSPD1 ICMT IDH3A IDH3G IFT140 IFT20 IMPDH2 INCENP INO80B INO80C INTS10 INTS5 INTS9 IQGAP3 IRS1 IRS2 ITGAV ITGB1 ITGB3BP JMY JOSD1 JOSD2 JUNB KARS1 KCTD7 KIF14 KIF18A KIF24 KLHDC3 KLHL12 KLHL25 KNTC1 KPNA2 KPNA3 KSR1 KTN1 LAGE3 LARS1 LDHA LIAS LIG1 LIN54 LMNA LMNB1 LPIN1 LSM2 LSM3 LSM4 LSM6 MAD2L1 MAD2L2 MAGOH MAN1B1 MAP2K2 MAP2K3 MCM10 MCM2 MCM3 MCM4 MCM5 MCM6 MCM7 MCPH1 MED16 MED26 MED7 MGAT4B MIB1 MKRN1 MLLT3 MND1 MORF4L1 MORF4L2 MPG MRPL12 MRPL13 MRPL14 MRPL15 MRPL16 MRPL17 MRPL2 MRPL20 MRPL22 MRPL23 MRPL27 MRPL28 MRPL3 MRPL30 MRPL33 MRPL34 MRPL36 MRPL37 MRPL4 MRPL40 MRPL43 MRPL47 MRPL49 MRPL52 MRPL54 MRPL55 MRPS10 MRPS11 MRPS12 MRPS15 MRPS16 MRPS17 MRPS18A MRPS18B MRPS18C MRPS21 MRPS22 MRPS24 MRPS26 MRPS28 MRPS30 MRPS34 MRPS35 MRPS5 MRPS7 MRRF MSH5 MSH6 MTIF3 MTO1 MTR MTREX MTX1 MYBL2 NAGS NANP NANS NAPA NCAPD3 NCAPG NCAPG2 NCAPH NCAPH2 NCKAP1 NDE1 NDUFA1 NDUFA10 NDUFA11 NDUFA12 NDUFA13 NDUFA3 NDUFA5 NDUFA6 NDUFA7 NDUFA8 NDUFA9 NDUFAB1 NDUFAF1 NDUFB10 NDUFB3 NDUFB5 NDUFB6 NDUFB7 NDUFB8 NDUFB9 NDUFC1 NDUFS2 NDUFS3 NDUFS4 NDUFS6 NDUFS7 NDUFS8 NDUFV1 NDUFV2 NEDD1 NET1 NEU3 NFYB NFYC NHEJ1 NME1 NME4 NMRAL1 NMT1 NOTUM NPLOC4 NPM1 NQO1 NR1I3 NR2E1 NSL1 NSMCE2 NT5C3A NUDC NUDT1 NUDT21 NUDT5 NUDT9 NUP133 NUP160 NUP205 NUP42 NUP43 NUP50 NUP54 NUP62 NUP85 NUP88 NUP93 NUS1 NXT1 OAT ODC1 OIP5 OPA1 OPTN OS9 OTUB2 OTUD5 P4HB PABPC1 PACS1 PAFAH1B1 PAICS PAPOLA PARD6A PBRM1 PCBP1 PCBP2 PCCB PCNA PDE6D PDHB PDIA3 PDK3 PEBP1 PFAS PHF5A PHGDH PIGA PIGB PIGL PIGQ PIGU PIK3R2 PIP4K2C PIP5K1B PKMYT1 PLK1 PLK4 PLRG1 PMF1 PMM1 PMM2 PMPCA PMS2 PNKP PNMT PNO1 POLA2 POLD2 POLDIP3 POLE POLE3 POLH POLR1B POLR1C POLR1G POLR2D POLR2F POLR2J POLR2L POM121 POMT1 POMT2 POP5 PPA1 PPA2 PPAT PPIA PPIE PPIL1 PPM1A PPOX PPP1CC PPP2CA PPP6C PRCC PRDX2 PRIM1 PRIM2 PRKAB1 PRKAG1 PRKAR2B PRKCSH PRMT1 PRMT5 PRMT7 PRPF3 PRPF38A PSMA2 PSMA7 PSMB3 PSMB4 PSMB5 PSMB6 PSMB7 PSMC1 PSMC2 PSMC3 PSMC4 PSMC5 PSMD1 PSMD11 PSMD12 PSMD13 PSMD14 PSMD2 PSMD3 PSMD7 PSMD8 PSMD9 PSME3 PSMF1 PTBP1 PYCR1 PYCR2 PYCR3 QDPR QTGAL RAB10 RAB11B RAB25 RAB26 RAB35 RAB38 RAB4A RAB5C RAD17 RAD21 RAD23A RAD51 RAD51AP1 RAD51C RAE1 RAN RANGAP1 RARS1 RB1 RBBP5 RBBP7 RBL1 RCL1 REC8 RFC2 RFC3 RFC4 RFFL RHEB RHPN2 RIF1 RNF139 RNF168 RNF19A RNF5 RNF8 RNGTT RNPS1 RPA1 RPA2 RPL10A RPL13A RPL18 RPL18A RPL19 RPL24 RPL26 RPL27 RPL27A RPL28 RPL29 RPL3 RPL30 RPL31 RPL32 RPL35 RPL36A RPL36AL RPL38 RPL4 RPL7A RPL9 RPLP0 RPN2 RPP30 RPS10 RPS11 RPS12 RPS15 RPS16 RPS19 RPS2 RPS21 RPS26 RPS27A RPS27L RPS3 RPS3A RPS4X RPS5 RPS6 RPS6KA1 RPS7 RPS8 RRM1 RRN3 RUVBL1 RUVBL2 RXRB SAE1 SAP130 SAP18 SAP30 SAR1B SARS2 SCLY SDC1 SDHB SEC11C SEC23IP SEC61A1 SEC61A2 SEC61G SEH1L SEL1L SEMA5A SERINC5 SESN2 SETD3 SF1 SF3A1 SF3B4 SF3B5 SIRT1 SIRT3 SKP2 SLC25A10 SLC25A12 SLC25A5 SLC2A4 SLC3A2 SLC6A7 SMARCB1 SMC1A SMC2 SMC4 SMN1 SMOX SMYD2 SNCA SNRPA SNRPB SNRPD1 SNRPD2 SNRPD3 SNX3 SOX6 SP3 SPC24 SPC25 SPCS1 SPCS3 SRM SRP54 SRP72 SRPRA SRRM1 SSNA1 SSR1 SSR2 SSR4 SSRP1 ST3GAL2 ST3GAL3 ST3GAL4 ST3GAL5 ST3GAL6 ST6GALNAC6 STK11 STT3A SUMF2 SUMO2 SUMO3 SUOX SUPT16H SUPT4H1 SUV39H1 SYCE2 TAF10 TAF12 TAF5 TAF6L TAF9 TATDN2 TCP1 TERF2 TFB1M TFDP1 TFDP2 TFG THG1L THOC3 THOC7 TIMELESS TIMM10 TIMM17A TIMM50 TIMM8B TIPIN TJP1 TK1 TMED2 TMED9 TMPO TNFRSF14 TNFRSF17 TNFRSF9 TOMM6 TOP1 TPX2 TRAIP TRAM1 TRAP1 TRAPPC1 TRAPPC3 TSN TUBA4A TUBG1 TUBGCP2 TUFM TXNL4A TYMS U2AF1 U2AF1L4 UAP1 UBA1 UBAC1 UBE2C UBE2D1 UBE2E1 UBE2E3 UBE2H UBE2J1 UBE2J2 UBE2K UBE2L6 UBE2M UBE2O UBE2S UBE2T UBE2V1 UBXN1 UCHL5 UCK1 UCK2 UHRF1 UMPS UQCRC1 UQCRC2 UQCRH UROD UROS USP1 USP10 USP14 USP15 USP25 USP39 USP7 VAMP8 VDAC1 VDAC2 VPS29 VPS35 WBP11 WDR46 WEE1 WIPI1 WNT8B WRN WTAP WWP1 XBP1 XPOT XRCC6 YIF1A YOD1 YWHAH ZKSCAN5 ZW10 ZWILCH ZWINT

Column: 41598_2019_52388_MOESM3_ESM.xlsx-Spleen-only-S12
Caption: time point for both tissues. We identified a total of 447 immune-related, non-redundant genes, **3**  Supplementary File 3
Genes (219): ABCA3 ACHE ADD1 ADRB2 ALAS2 ALMS1 ANK1 AP2A1 AP2A2 APEH ARHGAP21 ARRB1 ART4 ATG9A BARD1 BNIP3L BRCA1 BRCA2 CALM3 CARM1 CCNA2 CCNE2 CCT5 CDC25C CDC6 CDKN2D CENPF CENPI CENPL CENPN CENPP CENPT CEP57 CEP70 CHCHD7 CHEK1 CHEK2 CIT CKAP5 COX11 CPOX CTSG CUL4A DAAM1 DBF4 DDB1 DDIT3 DEK DGCR8 DHFR DNAJB1 DNMT1 DOT1L DSN1 E2F1 E2F2 E2F4 ECT2 EIF5 ESCO2 EXOSC7 FANCD2 FANCI FECH FEN1 FN3K FOXM1 FXN FZR1 GABARAPL1 GABARAPL2 GADD45A GALNT10 GCNT1 GET3 GINS1 GINS3 GINS4 GLS2 GNB3 GPS2 GSK3A GTSE1 H1-1 H1-2 H1-5 H2AC21 H2AC4 H2AX H2BC11 H2BC12 H2BC14 H2BC15 H2BC21 H2BC26 H2BC3 H2BC9 H3-3B H3C1 H3C10 H3C3 H3C4 H3C6 H3C7 H4C1 H4C11 H4C16 H4C2 H4C3 H4C6 H4C8 H4C9 HCFC1 HDGF HIPK1 HMBS HMOX1 IGF1 IQGAP3 ITGB3BP JOSD1 JOSD2 KIF14 KIF18A KLHL12 KNTC1 LIN54 LMNA MAD2L1 MAP1LC3B MAP2K3 MCM10 MCM2 MGAT4B MMP2 MPG MSH6 MYBL2 NCAPG NDE1 NEDD1 NET1 NPLOC4 NUP160 OPTN OTUB2 OTUD5 PABPC1 PAFAH1B1 PCNA PIGQ PIK3R2 PIP4K2C PIP5K1B PLK4 POLD3 POLE POLH PPOX PPP2R1B PRKAB1 PRKACA PRKAR2B PSME3 PSMF1 QTGAL RAB8B RABGGTB RAD21 RAD23A RAD51AP1 RB1 RFC5 RFFL RNF139 RNF168 RPA3 SAP30 SEC61G SMC4 SNCA SNX3 SOX6 SPC25 SSNA1 ST3GAL2 ST3GAL3 ST3GAL4 ST3GAL5 ST3GAL6 STAG3 STK11 SYCE2 TAF5 TAF5L TBCD TFDP1 TFDP2 THSD7B TIPIN TSC1 UAP1 UBE2E3 UBE2H UBE2L6 UCHL5 ULK1 UROS USP14 USP15 USP7 VPS35 WIPI1 WRN XRCC3 YOD1 YWHAH ZWILCH ZWINT

Column: 41598_2019_52388_MOESM3_ESM.xlsx-Blood-only-B4
Caption: time point for both tissues. We identified a total of 447 immune-related, non-redundant genes, **3**  Supplementary File 3
Genes (12): DUSP6 GBP2 IFIT3 IL13RA1 IL2RB IRF8 NOD1 PDGFA PSMB9 RASGRP4 TNFRSF1B TNFRSF25

Column: 41598_2019_52388_MOESM3_ESM.xlsx-Blood-only-B6
Caption: time point for both tissues. We identified a total of 447 immune-related, non-redundant genes, **3**  Supplementary File 3
Genes (54): ASB2 AURKA AURKB BANF1 BIRC5 BUB1B CCNT2 CCR5 CD160 CD247 CD28 CD3G CDCA8 CENPA DYNC1LI2 FBXL8 FYN GTF2F1 ICAM1 ICOS KIF11 KIF22 KIF2C KLRD1 KLRG1 KLRK1 LAG3 LCK LPIN1 MCM3 NCAPD2 NCAPH NDC80 NUP210 PCBP4 PFN1 PFN2 PIK3AP1 PLK1 PSMB1 PSMB8 PSME2 RBBP7 RCC1 RCHY1 RPA3 RRM2 SEC24B SLAMF7 TAF9B TMPO TOP2A TRIM69 ZAP70

Column: 41598_2019_52388_MOESM3_ESM.xlsx-Blood-only-B10
Caption: time point for both tissues. We identified a total of 447 immune-related, non-redundant genes, **3**  Supplementary File 3
Genes (28): ANAPC13 ARIH2 ATG4A CCS CD36 CDKN2C CHMP4B CHMP4C FBXO9 GSTP1 IKBKG KLHL21 MTMR3 NCF4 PRDX1 PSMA5 PSMD10 PSME4 RNF114 RNF123 RRAGD SEC23A SEC61B SOD2 TRIP12 UBE2B UBE2F VCP

Column: 41598_2019_52388_MOESM3_ESM.xlsx-Shared-D10
Caption: time point for both tissues. We identified a total of 447 immune-related, non-redundant genes, **3**  Supplementary File 3
Genes (6): BAG1 CAT DYNLL1 H3-3A PSMD4 SEC13

Column: 41598_2019_52388_MOESM1_ESM.xlsx-Blood-gene
Caption: analysis (PCA) reveals a distinctive distribution of data points for blood and spleen (Fig. **1**)  Supplementary File 1
Genes (630): ABCB4 ABCB7 ABCB9 ABCC3 ABLIM2 ABR ACADSB ACCS ACTB ACTN2 ACYP1 ACYP2 ADAMTS10 ADAMTSL5 ADAP2 ADCY4 ADSS2 AEBP2 AGFG1 AGO4 AGRN AHSA1 AIF1 AIP ALAD ALYREF AMPD1 ANAPC13 ANKRD22 ANKZF1 ARFGAP3 ARHGAP29 ARIH2 ARL2BP ARL4C ARL6IP4 ARL6IP5 ARL9 ARSB ASB2 ASCC2 ASF1B ASH1L ASNS ASPRV1 ASS1 ASTN2 ATF5 ATG4A ATG4C ATP10A ATP1B1 ATP5F1B ATP5F1E ATP5MF ATP5MG ATP5PF ATP6V0D1 ATP6V1D ATP6V1G1 ATP8A1 ATP8B2 ATXN1 AURKA AURKB AXIN2 BAG1 BANF1 BATF BCAS3 BCL3 BGN BIRC5 BLVRB BMPER BRWD1 BTD BUB1B CABLES2 CACNA2D3 CALCOCO1 CAMK2N1 CARHSP1 CASP4 CASP7 CAT CCDC120 CCDC92 CCL5 CCNG1 CCNT2 CCR5 CCS CD160 CD247 CD28 CD36 CD3G CD6 CD7 CDC42SE1 CDCA2 CDCA8 CDH5 CDKN2C CEMIP2 CENPA CENPQ CFD CHCHD10 CHCHD2 CHD8 CHMP4B CHMP4C CHN2 CHST2 CHST3 CHST8 CLEC4G CLRN1 CMAS CNGA1 COPE COPS2 CORO7 COTL1 COX4I1 COX6A1 COX6B1 COX6B2 COX6C COX7B CREG1 CREM CRIP2 CSF3 CSNK1D CSRP2 CST7 CTCFL CTSB CTSF CTSW CX3CR1 CXCL10 CXCL9 CYB5R1 CYGB CYP27A1 CYTH4 DCUN1D3 DDX28 DEF6 DES DHX8 DHX9 DIABLO DNAAF10 DNAJB13 DNAJC15 DNAJC27 DSTN DUSP2 DUSP6 DYNC1LI2 DYNLL1 EFNA1 EFR3A EGR1 EIF2AK1 EIF5 ELOB EMP1 ENPP4 EPS15 EPSTI1 ERRFI1 ESM1 ETS1 EVI2B F2R F2RL3 FARS2 FBXL8 FBXO38 FBXO9 FCRL5 FFAR2 FIGNL1 FIP1L1 FKBP14 FKBP8 FLT1 FMNL3 FOXO3 FRG1 FRMD8 FYB1 FYN GAB3 GADD45G GAL3ST4 GALNT1 GAPVD1 GATA3 GBP2 GFI1 GGA1 GIMAP7 GIPC1 GLO1 GLRX GLRX2 GNA15 GNAO1 GNAZ GNPDA1 GP1BB GP6 GPC1 GPR65 GPX8 GRAMD1B GRK3 GSS GSTM1 GSTP1 GSTT1 GTF2F1 GZMK GZMM H2AC11 H2AC12 H2AC13 H2AC15 H3-3A HAVCR2 HIGD2A HMGB2 HNRNPF HNRNPH1 HOXA13 HOXA4 HS6ST2 HSD11B1 HTATIP2 HTR1B HTR4 HVCN1 ICAM1 ICOS ID2 IDH3G IFIT3 IFNG IGF2 IGF2BP3 IGF2R IGFBP4 IGFBP5 IGFBP7 IKBKG IL13RA1 IL18R1 IL18RAP IL2RB IL36R IMMP2L INVS IRF8 ITGAD KCNC3 KCNJ8 KCNK5 KIF11 KIF22 KIF2C KLHL21 KLHL6 KLRD1 KLRG1 KLRK1 KPNA6 KREMEN2 LAG3 LAPTM4A LARP6 LCA5 LCK LCN2 LCOR LCP1 LGALS1 LGALS7 LIME1 LIMK1 LPIN1 LRCH1 LRP6 LRRFIP1 LST1 LUC7L2 LYPLA1 MACROH2A1 MAML2 MAP2K2 MAPRE2 MCM3 MDH2 MED10 MED12 MGST3 MINK1 MKI67 MOBP MON1B MPHOSPH6 MPV17L MRPS21 MRPS6 MT4 MTA3 MTG2 MTHFD2 MTMR3 MTR MYCBP2 MYL2 MYL3 MYL4 MYL9 MYO1F MYOM1 NAB1 NAB2 NABP1 NARS1 NBR1 NCAPD2 NCAPH NCF4 NDC80 NDUFA1 NDUFA11 NDUFA13 NDUFA2 NDUFA3 NDUFB6 NDUFB8 NDUFS6 NEK3 NEU2 NFKBIB NHERF1 NIBAN1 NIPA1 NKG7 NKX2-3 NOD1 NPR2 NQO1 NR1H3 NRARP NRDC NRP1 NUDT14 NUP210 OAZ2 OC90 OSBPL3 OTUB1 P2RX1 P2RY13 P2RY6 PAIP2 PALM2AKAP2 PANK1 PARP3 PARP6 PBK PCBP4 PCP2 PCP4L1 PDE1B PDGFA PDK3 PDLIM2 PDLIM3 PELI2 PEX19 PFKP PFN1 PFN2 PHF11 PIAS2 PIF1 PIK3AP1 PIK3IP1 PITRM1 PKN2 PKP3 PLAC8 PLCD1 PLD3 PLEKHA6 PLEKHJ1 PLK1 PLK2 PLOD1 PLSCR2 PLVAP PNPLA2 POGK POLI PPARGC1A PPIL2 PPM1B PPP2R3A PPP2R5B PPP3CC PRC1 PRDX1 PRF1 PRKCH PRKRIP1 PRNP PRP4K PRPF31 PRR13 PSMA5 PSMB1 PSMB8 PSMB9 PSMD10 PSMD4 PSME2 PSME4 PSPC1 PTEN PUF60 PXMP4 PXT1 RAB19 RAB21 RAB5A RAC2 RALY RAMP2 RANBP10 RASGRP4 RAVER2 RBBP7 RCC1 RCHY1 RCSD1 REXO2 RFK RGL2 RGS1 RGS16 RIMS3 RIN3 RND3 RNF114 RNF123 RNF213 ROM1 RPA3 RPS6KB2 RRAGD RRM2 RRM2B RSAD1 RSPO3 RSU1 RYR1 S100A6 S100A9 S1PR4 SART1 SART3 SASH1 SCNN1A SCUBE3 SDCBP SDF4 SEC13 SEC23A SEC24B SEC61B SELENOW SEMA4A SEMA4B SEMA4D SERINC1 SERINC3 SESN1 SFXN4 SGCB SH3PXD2A SKIC2 SLA SLA2 SLAMF7 SLAMF8 SLC12A9 SLC13A4 SLC14A1 SLC16A10 SLC1A7 SLC31A1 SLC37A4 SLC38A1 SLC6A18 SLC9A8 SMARCA2 SMTNL1 SNAI3 SNAPC3 SNX15 SOD2 SP100 SP8 SPG7 SQSTM1 SSBP2 STAT1 STK39 STK40 STX1A SUPT4H1 SVBP SYNM SYTL3 TAF9B TALDO1 TAX1BP1 TBC1D23 TBX21 TCF19 TFRC TGFB1I1 THAP3 THY1 TIA1 TIE1 TMEM108 TMEM134 TMEM176A TMEM86B TMPO TMPRSS13 TMSB10 TNFRSF18 TNFRSF1B TNFRSF25 TNFRSF4 TNFSF14 TNNI2 TNS3 TOP2A TPD52 TPM1 TPM4 TPRKB TPST2 TRABD TRADD TRAFD1 TRAPPC2L TREML1 TREX1 TRIM44 TRIM69 TRIP12 TROAP TRPM2 TSC2 TSG101 TSLIG1 TSPAN17 TSPOAP1 TSPYL1 TTC33 TTC39A TUBA1A TUBB2A TULP4 TXNDC9 TXNIP UBAC2 UBE2B UBE2F UBL7 UBXN1 UGCG ULK2 UQCRC2 UQCRH UROD USE1 USP19 USP24 VAV2 VCP VPREB3 VPS26C VWA5A VWF WAPL WASF1 WBP2 WDR26 XCL1 XPA YTHDC2 ZAP70 ZC3H15 ZC3H8 ZC3HAV1 ZC4H2 ZDHHC19 ZDHHC23 ZER1 ZFAND6 ZFC3H1 ZFP90 ZMYM3 ZNF512B ZSWIM3

Column: 41598_2019_52388_MOESM6_ESM.xlsx-Bcells-Spleen
Caption: genes and expression profiles in each tissue over the course of infection (Supplementary File **6**)  Supplementary File 6
Genes (303): AARSD1 ACOT7 ACTL6A ADA ADAP1 ADHFE1 AHCY AICDA ALDOA ANKRD28 ANLN ANP32E APEX1 AQP11 ARHGAP19 ASPM ATP2B4 ATP5IF1 BARD1 BRCA1 BRCA2 BRIP1 CAPN5 CCL3 CCNA2 CCNE2 CCNF CCRL2 CDC20 CDC25B CDC25C CDC6 CDCA3 CDCA5 CDCA7 CDK4 CDK6 CDKL1 CDKN1A CDKN3 CDT1 CENPF CENPI CENPM CENPN CENPP CEP55 CHAF1A CHAF1B CHEK1 CHTF18 CISH CKAP2L CKS1B CKS2 CLSPN CPNE2 CTLA4 CXCR3 CXCR5 CXCR6 CYP39A1 DBF4 DCK DCLK2 DCTD DHFR DLGAP5 DPY30 DSCC1 DSN1 DTYMK DUSP1 DUSP4 DUT E2F1 E2F2 E2F3 E2F8 EAF2 ECT2 EEF1E1 EEF2K EIF2AK3 ELOF1 ELOVL6 EMILIN2 ENPP1 ERH ESCO2 ESPL1 EZH2 FADS1 FADS2 FANCD2 FANCI FANCM FAS FEN1 FGD6 FKBP4 FOSL2 FOXM1 FOXP3 FUT8 GABARAPL1 GART GAS2L3 GBP6 GINS1 GLRX3 GRWD1 H1-1 H1-5 H2AC4 H2AX H2AZ2 H2BC14 H2BC3 H2BC9 H3C1 H4C11 H4C16 H4C3 H4C4 H4C6 H4C8 HAT1 HDGF HIP1 HMGN3 HMOX1 HSPA1B HSPD1 IFI30 IFITM2 IFRD2 IL10 IL12RB1 IL1R2 IL2RA IMPA2 IMPDH2 INCENP ISG20 ITGAV JAK3 KCNN4 KIF14 KIF18A KIF20B KIF23 KNTC1 KPNA2 LAP3 LGMN LIG1 LMNB1 LPP LSM3 LYL1 MAD2L1 MCM10 MCM2 MCM5 MCM6 MCM7 MELK MNS1 MRPS18B MRPS26 MSH6 MTHFD1 MUC13 MXD1 MYBL2 MYC NASP NCAPG NCAPG2 NME1 NOC4L NOTCH1 NSL1 NT5DC2 NUDCD2 NUDT5 NUP133 NUP43 NUP62 NUSAP1 NUTF2 OAS3 ODC1 OPTN OSBPL1A OTUB2 PA2G4 PAICS PEBP1 PFAS PHF19 PHF5A PHGDH PLK4 PLXNB2 PODNL1 POGLUT2 POLA2 POLD2 POLE POLH POLR1B POU2AF1 PPA1 PPAT PPIL1 PRDM1 PRIM1 PRIM2 PRKAR2B PRMT1 PRR11 PSAT1 RAB38 RAD51 RAD54L RASSF6 RCC2 RFC3 RFC4 RGS18 RNASEH2A RNASEH2B RPA2 RPAP3 RPL13A RRM1 RRP1B RUVBL1 SHCBP1 SHMT2 SKP2 SLC22A15 SLC25A19 SLC29A1 SLC39A4 SLC43A1 SMC2 SMPD4 SMYD2 SMYD5 SNRPD1 SNRPG SOCS2 SORD SP140 SPAG5 SPC24 SPC25 SPP1 SRM STIL STMN1 STX11 SUV39H1 SYCE2 TACC3 TEX2 TFDP1 THG1L TIMELESS TIPIN TK1 TMEM97 TNFRSF9 TPI1 TPX2 TRIM59 TRIP13 TTC39B TTK TUBE1 TUBG1 TXNDC5 TYMS U2AF1L4 UBE2C UBE2L6 UCHL5 UCK2 UHRF1 UMPS USP10 VDAC1 WDHD1 WEE1 XK XRCC6 ZBP1 ZNRD2 ZRANB3 ZWILCH
